Gene lists read by software from the paper's tables and supplementary files (Rummagene). Names were converted to human gene symbols, whatever the organism studied; row order is not kept.

Genes (8): GHR, PI4KA, POLR2A, RXYLT1, RYR3, SC5D, SHH, WBP11
Column: v1.xml-Table_1-Top_Gene

Genes (5): ETS1, FLI1, HYDIN, PRODH, RSPH10B2
Column: v1.xml-Table_2-Gene_s

Genes (9): ADAMTS2, GHR, PI4KA, POLR2A, RXYLT1, RYR3, SC5D, SHH, WBP11
Column: 12863_2026_1466_MOESM5_ESM.docx-0-Top_Gene

Paper: PMC13637124
